Paper: PMC12799603
Gene lists read by software from the paper's tables and supplementary files (Rummagene). Names were converted to human gene symbols, whatever the organism studied; row order is not kept.

Column: 41598_2025_31293_MOESM1_ESM.pdf-1-Gene
Genes (10): ITPR1, RYR3, ATP2A2, ITPR3, STIM1, ORAI1, RYR2, RYR1, ACTB, ITPR2
